Source: Rummagene, which extracts columns of genes from supplementary tables. Genes are given as human symbols even where the study used another organism, and not in the table's order.

Genes (74): ABI1 AKT1 APC ARID1A ARID5B ATM ATR ATRX BAP1 BRAF BRCA1 BRCA2 CCND1 CCNE1 CDK12 CDKN2A CDKN2B CHD4 CTCF CTNNB1 DICER1 DYRK1A EGFR ERBB2 ERBB3 ESR1 FBXW7 FGFR2 FGFR3 FOXA2 FOXL2 FOXO1 FRG1 ING1 JAK1 KIT KRAS LIMK2 MAX MDM2 MED12 METTL14 MLH1 MSH2 MSH6 MTOR MYC NF1 NFE2L2 NRAS PIK3CA PIK3R1 PMS1 PMS2 POLD1 POLE PPP2R1A PTEN RASA1 RB1 RPL22 SIN3A SMAD2 SMAD4 SMARCA4 SOX17 SOX9 SPOP STK11 TAF1 TCF7L2 TP53 TPTE ZBTB7B
Column: pnas.1911310116.sd01.xlsx-Table_S1-Supporting_Information_Table_S1_Custom_capture_panel_for_analysis_of_Fbxw7_Pten_mouse_tumors_n_76_genes_with_general_coverage_statistics

Paper: PMC6926017
